Paper: PMC6928143
Gene lists read by software from the paper's tables and supplementary files (Rummagene). Names were converted to human gene symbols, whatever the organism studied; row order is not kept.

Column: fendo-10-00835.nxml--Symbol
Caption: JNK signaling pathways were confirmed excessively activated in NFPAs with PTMScan experiments-based phosphorylation analysis (**Table 3**)  PI3K/AKT, mTOR, Wnt, and ERK/MAPK signaling pathways confirmed with PTMScan experiments and phosphorylation sitesHSP90B1HSP90B2P; HSP90B1IKBKGNFKB2INPPL1GAB2PIK3R2PIK3R4AKT1; AKT2; AKT1; AKT3; AKT3; RPS6KB1; RPS6KB1; RPS6KB1; RPS6KB1; RPS6KB1; RPS6KB2; SGK1; SGK2; SGK3; SGK1; SGK1; SGK1; SGK1; SGK2; SGK2; SGK3AKT1; AKT2; AKT1; AKT3; AKT3AKT2AKT3mTORAKT1S1RPS6RICTORFLT1MAPK1MAPK1; MAPK1; MAPK3; MAPK3; MAPK3MAPK3RPS6KA1; RPS6KA3; RPS6KA6; RPS6KA1; RPS6KA1; RPS6KA1; RPS6KA6RPS6KA4RPS6KA5EIF4EBP1EIF4EBP1; EIF4EBP2EIF4EBP2EIF4EBP3PRKCAPRKCA; PRKCB; PRKCBPRKCA; PRKCB; PRKCB; PRKCG; PRKCGPRKCDGSK3ACTNNB1CTNNB1; JUP; CTNNB1BCL9MAPK8; MAPK10; MAPK8; MAPK8; MAPK8;MAPK8; MAPK10; MAPK10; MAPK10MAPK9CDC42PLCG1SHC4SOS2BADMAP2K1; MAP2K2; MAP2K1PTK2PTK2; PTK2; PTK2; PTK2; PTK2; PTK2; PTK2B; PTK2BPAK6BRAFDUSP1HSPB1MYCMYCT1NFATC3H3F3AHIST3H3; HIST1H3A; HIST2H3C; H3F3A; H3F3CJUNJUNDJUND; JUNATF2ATF7MAPK14
Genes (20): GAB2, MYC, MAP2K7, BAD, PTK2, CTNNB1, AKT1, ZHX2, PRRT2, XYLT2, MYCT1, KDR, INPP5D, CDC42, RICTOR, HSPG2, MAPK8, AKT1S1, BCL9, SHC1

Column: fendo-10-00835.nxml--Gene_name
Genes (45): BAD, MAPK3, JUN, ATF2, PRKCA, ATF7, EIF4EBP3, MAPK14, PRKCD, MAPK9, BRAF, PIK3R2, NFATC3, MAPK1, PAK6, GSK3A, AKT2, RPS6KA5, NFKB2, EIF4EBP2, EIF4EBP1, INPPL1, MYC, CTNNB1, MYCT1, SHC4, PTK2, HSPB1, JUND, CDC42, AKT1S1, BCL9, RPS6, DUSP1, PLCG1, RPS6KA4, HSP90B1, FLT1, PIK3R4, AKT3, H3-3A, IKBKG, GAB2, RICTOR, SOS2
